Paper: PMC9476385
Gene lists read by software from the paper's tables and supplementary files (Rummagene). Names were converted to human gene symbols, whatever the organism studied; row order is not kept.

Column: main.nxml--Naringenin; main.nxml--Naringin
Caption: mode and mechanism between small molecules and proteins. The docking results were shown in **Table 2**  Binding energy of naringenin and naringin to key targetsAKT1EGFRPIK3CGMAP2K1MAPK1AKT3MAPK3
Genes (7): EGFR PIK3CG AKT3 MAP2K1 MAPK1 AKT1 MAPK3
